Source: Rummagene, which extracts columns of genes from supplementary tables. Genes are given as human symbols even where the study used another organism, and not in the table's order.

Genes (8): C12orf57 C2 C3 C4A C5 C6 C7 C9
Column: main.nxml--Asignation
Caption: The L**3**  1H and 13C NMR data (δ in ppm) for pinocembrin (P11) in CD3ODC2C3C4C5C6C7C8C9C10C1′C2′C3′C4′C5′C6′

Paper: PMC7551329
